Gene lists read by software from the paper's tables and supplementary files (Rummagene). Names were converted to human gene symbols, whatever the organism studied; row order is not kept.

Genes (24): BDNF LIF IL15 VEGFD IL4 IL5 IL13 EGF IL6 FGF2 IL31 IL7 KITLG CCL5 IL18 IL10 HGF IL2 CCL2 IL17A IL9 IL22 IL27 CXCL10
Column: Table_2.DOCX-0-Cytokines_chemokines_pg_ml
Caption: Click here for additional data file

Paper: PMC5810259
